Source: Rummagene, which extracts columns of genes from supplementary tables. Genes are given as human symbols even where the study used another organism, and not in the table's order.

Genes (5): GAPDH MTHFD2 NT5DC4 SLC5A1 TEAD4
Column: 12885_2024_11890_MOESM1_ESM.docx-1-Gene_name

Paper: PMC10875771
